Paper: PMC12511288
Source: Rummagene, which extracts columns of genes from supplementary tables. Genes are given as human symbols even where the study used another organism, and not in the table's order.

Column: 41598_2025_Article_19328.nxml-Table_3-Unnamed_0; 41598_2025_Article_19328.nxml-Table_4-Unnamed_0
Genes (5): ERMAP, SLC4A1, CCL19, TFF2, F2
